Paper: PMC13778663
Source: Rummagene, which extracts columns of genes from supplementary tables. Genes are given as human symbols even where the study used another organism, and not in the table's order.

Column: pnas.2609070123.sapp.pdf-0-RSPO4_10
Genes (27): ACKR1, CEMIP, PROX1, COL1A2, NELL2, MGP, FABP4, FBLN1, RARRES1, PECAM1, SELE, TFF3, TNXB, BAMBI, TMEFF2, ADH1B, MYOC, PLAT, FN1, VWF, FMOD, AQP1, POSTN, IGFBP2, DCN, PPP1R1B, COL6A1

Column: pnas.2609070123.sd02.xlsx-POAG_Gharahkhani-Unnamed_1
Genes (8): TMCO1, TTLL5, FBXO32, SMG6, SIX6, ANTXR1, NPEPPS, RAPSN

Column: pnas.2609070123.sd02.xlsx-POAG_Gharahkhani-Unnamed_4
Genes (16): PPM1A, ID1, ANTXR1, FAM91A1, KBTBD4, UCK2, CDC50B, AREL1, GKN2, NR1H3, CDC27, ETS2, TGFB3, TFAP2B, ANXA13, OVCA2

Column: pnas.2609070123.sd02.xlsx-POAG_Gharahkhani-Unnamed_5
Genes (15): FAM91A1, OVCA2, AREL1, KBTBD4, ANTXR1, PPM1A, CDC50B, ETS2, UCK2, NR1H3, ANXA13, TFAP2B, TGFB3, CDC27, GKN2

Column: pnas.2609070123.sd02.xlsx-POAG_Han-Unnamed_1
Genes (35): SYT13, SEPTIN7, COL4A1, AFAP1, AKR1A1, SLC2A12, APP, ANKRD55, HSPA12A, EFEMP1, PNPT1, EMID1, NPAS2, TMEM135, LTO1, ANTXR1, GNB3, SIX1, SEMA3B, PRSS23, KBTBD8, PPP1R12B, BCAR3, PKHD1, PRRC2A, TAL1, LPXN, MAT1A, ITPR2, ERG, SEMA3C, ITGB3, IL34, TMCO1, ETS1

Column: pnas.2609070123.sd02.xlsx-POAG_Han-Unnamed_4
Genes (36): ME3, AFAP1, PPP1R12B, LRIG1, LTA, SEMA3C, ATP6V1G2, TBPL1, UCK2, SFTPA2, FZD4, PSMG1, GKN2, NPAS2, EED, GNAI2, FADD, C22orf31, ZNF384, COL4A1, APP, TFAP2B, CDC27, ANTXR1, FOXD2, ING4, CDC50B, MUTYH, BHLHE41, BAG6, COG4, ID1, STIL, GNAT1, MAP3K1, FAM111A

Column: pnas.2609070123.sd02.xlsx-POAG_Han-Unnamed_5
Genes (35): CDC27, SEMA3C, TFAP2B, ME3, FOXD2, PPP1R12B, UCK2, GNAT1, COL4A1, NPAS2, FZD4, APP, BHLHE41, GNAI2, PSMG1, SFTPA2, MAP3K1, TBPL1, LRIG1, COG4, ING4, ATP6V1G2, STIL, AFAP1, LTA, BAG6, EED, FADD, MUTYH, FAM111A, ANTXR1, GKN2, ZNF384, C22orf31, CDC50B

Column: pnas.2609070123.sd02.xlsx-IOP_Gharahkhani-Unnamed_4
Genes (10): TFAP2B, ANXA13, KBTBD4, ID1, ANTXR1, UCK2, GKN2, NR1H3, AREL1, FAM91A1

Column: pnas.2609070123.sd02.xlsx-IOP_Gharahkhani-Unnamed_5
Genes (9): KBTBD4, UCK2, AREL1, ANXA13, ANTXR1, NR1H3, GKN2, TFAP2B, FAM91A1

Column: pnas.2609070123.sd02.xlsx-IOP_Khawaja-Unnamed_1
Genes (10): ELMO3, PTPRJ, PTCD2, PKHD1, EXOC2, EMID1, SYT13, TMCO1, HGF, IL34

Column: pnas.2609070123.sd02.xlsx-IOP_Khawaja-Unnamed_4
Genes (15): TBX1, LRIG1, TNPO1, TFAP2B, ID1, EBF3, ZDHHC1, CES2, COG4, UCK2, FOXF2, CES3, SEMA3C, C22orf31, TPPP3

Column: pnas.2609070123.sd02.xlsx-IOP_Khawaja-Unnamed_5
Genes (14): TNPO1, UCK2, ZDHHC1, CES2, COG4, EBF3, TBX1, SEMA3C, TFAP2B, FOXF2, CES3, LRIG1, TPPP3, C22orf31

Column: pnas.2609070123.sd02.xlsx-IOP_MacGregor-Unnamed_1
Genes (11): EMID1, MYBPC3, PTCD2, EXOC2, TMCO1, LRIG1, SEMA3C, ANTXR1, NPAS2, PTPRJ, PKHD1

Column: pnas.2609070123.sd02.xlsx-IOP_MacGregor-Unnamed_4
Genes (10): ANTXR1, SEMA3C, FOXF2, LRIG1, TNPO1, GKN2, TFAP2B, NPAS2, C22orf31, ID1

Column: pnas.2609070123.sd02.xlsx-IOP_MacGregor-Unnamed_5
Genes (9): SEMA3C, TNPO1, TFAP2B, NPAS2, LRIG1, FOXF2, ANTXR1, GKN2, C22orf31

Column: pnas.2609070123.sd03.xlsx-POAG_Gharahkhani_Fibro_eQTL-Unnamed_5
Genes (6): KBTBD4, UCK2, TGFB3, NR1H3, AREL1, OVCA2

Column: pnas.2609070123.sd03.xlsx-POAG_Gharahkhani_Fibro_eQTL-Unnamed_6; pnas.2609070123.sd03.xlsx-POAG_Gharahkhani_Fibro_eQTL-Unnamed_7
Genes (15): SRR, C1QTNF4, PSMC3, ALDH9A1, ACP2, FLVCR2, TMCO1, ARFGAP2, NDUFS3, AREL1, SLC39A13, EFEMP1, TTLL5, SMG6, RPS6KL1

Column: pnas.2609070123.sd03.xlsx-POAG_Gharahkhani_Retina_eQTL-Unnamed_4
Genes (5): NPEPPS, TMCO1, SIX6, RAPSN, SMG6

Column: pnas.2609070123.sd03.xlsx-POAG_Gharahkhani_Retina_eQTL-Unnamed_5
Genes (7): CDC27, NR1H3, CDC50B, OVCA2, KBTBD4, PPM1A, UCK2

Column: pnas.2609070123.sd03.xlsx-POAG_Gharahkhani_Retina_eQTL-Unnamed_6; pnas.2609070123.sd03.xlsx-POAG_Gharahkhani_Retina_eQTL-Unnamed_7
Genes (5): SRR, EFCAB13, KPNB1, PSMC3, TBKBP1

Column: pnas.2609070123.sd03.xlsx-POAG_Han_Fibro_eQTL-Unnamed_4
Genes (17): IL34, BCAR3, TAL1, AKR1A1, NPAS2, TMCO1, KBTBD8, SEMA3B, GNB3, PRRC2A, MAT1A, SIX1, SEPTIN7, ITGB3, PNPT1, LPXN, EFEMP1

Column: pnas.2609070123.sd03.xlsx-POAG_Han_Fibro_eQTL-Unnamed_5
Genes (18): ING4, UCK2, ZNF384, FOXD2, BAG6, COG4, ATP6V1G2, SFTPA2, FAM111A, LTA, GNAT1, LRIG1, CDC27, MUTYH, GNAI2, CDC50B, STIL, NPAS2

Column: pnas.2609070123.sd03.xlsx-POAG_Han_Fibro_eQTL-Unnamed_6
Genes (40): TBKBP1, HYAL1, PDZK1IP1, EXOSC6, HSPA1B, SPSB2, TSPAN14, VARS2, PNPT1, HERPUD2, CNTF, HLA-C, LY6G5B, LPXN, KLHL27, DR1, RBM6, MAST2, LRRC23, TMCO1, MMACHC, LST1, PRDX1, ATF6B, TESK2, GCLM, ALDH9A1, PRXL2A, LRIG1, CACNA2D2, HYAL3, EFEMP1, CCDC163, GPBP1L1, FNBP1L, BAG6, C4A, RNF5, ITGB3, C14orf39

Column: pnas.2609070123.sd03.xlsx-POAG_Han_Fibro_eQTL-Unnamed_7
Genes (39): LRIG1, PDZK1IP1, HLA-C, EFEMP1, CACNA2D2, GPBP1L1, ALDH9A1, HERPUD2, PRXL2A, SPSB2, LST1, HSPA1B, EXOSC6, RBM6, RNF5, MMACHC, C14orf39, C4A, VARS2, LPXN, TBKBP1, MAST2, CCDC163, TMCO1, ITGB3, LRRC23, BAG6, TSPAN14, GCLM, PNPT1, HYAL1, CNTF, PRDX1, FNBP1L, ATF6B, HYAL3, TESK2, LY6G5B, DR1

Column: pnas.2609070123.sd03.xlsx-POAG_Han_Retina_eQTL-Unnamed_4
Genes (9): BCAR3, TMCO1, ITGB3, AKR1A1, LPXN, SIX1, PRRC2A, SLC2A12, IL34

Column: pnas.2609070123.sd03.xlsx-POAG_Han_Retina_eQTL-Unnamed_5
Genes (10): UCK2, CDC27, FAM111A, BAG6, ATP6V1G2, CDC50B, COG4, LTA, MUTYH, TBPL1

Column: pnas.2609070123.sd03.xlsx-POAG_Han_Retina_eQTL-Unnamed_6
Genes (11): LY6G5B, AKR1A1, EXOSC6, BAG6, SLC2A12, CCDC163, PIK3R3, IL34, CNTF, KLHL27, GPBP1L1

Column: pnas.2609070123.sd03.xlsx-POAG_Han_Retina_eQTL-Unnamed_7
Genes (10): CCDC163, SLC2A12, PIK3R3, CNTF, AKR1A1, BAG6, GPBP1L1, LY6G5B, IL34, EXOSC6

Column: pnas.2609070123.sd03.xlsx-IOP_Gharahkhani_Fibro_eQTL-Unnamed_6; pnas.2609070123.sd03.xlsx-IOP_Gharahkhani_Fibro_eQTL-Unnamed_7
Genes (11): ARFGAP2, AREL1, PSMC3, ALDH9A1, ACP2, C1QTNF4, SLC39A13, TMCO1, RPS6KL1, EFEMP1, NDUFS3

Column: pnas.2609070123.sd03.xlsx-IOP_Khawaja_Retina_eQTL-Unnamed_5
Genes (6): CES3, TBX1, TPPP3, ZDHHC1, CES2, COG4

Column: pnas.2609070123.sd03.xlsx-IOP_MacGregor_Fibro_eQTL-Unnamed_4
Genes (5): LRIG1, MYBPC3, PTPRJ, TMCO1, EXOC2

Column: pnas.2609070123.sd03.xlsx-IOP_MacGregor_Fibro_eQTL-Unnamed_6; pnas.2609070123.sd03.xlsx-IOP_MacGregor_Fibro_eQTL-Unnamed_7
Genes (8): ALDH9A1, NDUFS3, TMCO1, LRIG1, EXOC2, PSMC3, FNBP4, C1QTNF4

Column: pnas.2609070123.sd04.xlsx-Significant_results-Unnamed_4
Genes (5): IL34, PRSS23, AFAP1, COL4A1, MAT1A

Column: pnas.2609070123.sd04.xlsx-ATAC_all_loci-Unnamed_12
Genes (46): TAL1, PRRC2A, PRSS23, EXOC2, NPEPPS, RAPSN, AFAP1, EMID1, SEPTIN7, HSPA12A, SMG6, ITGB3, COL4A1, AKR1A1, TTLL5, LRIG1, ANTXR1, ANKRD55, IL34, NPAS2, GNB3, LPXN, ITPR2, MYBPC3, SEMA3B, PKHD1, ELMO3, LTO1, SLC2A12, SEMA3C, TMCO1, PTPRJ, SIX6, KBTBD8, ERG, HGF, FBXO32, BCAR3, APP, ETS1, PTCD2, TMEM135, SYT13, MAT1A, EFEMP1, PPP1R12B

Column: pnas.2609070123.sd04.xlsx-ATAC_all_loci-Unnamed_13
Genes (27): MUTYH, MAP3K1, TBPL1, NPAS2, ETS2, COL4A1, OVCA2, TNPO1, FZD4, FAM111A, TBX1, AREL1, PPP1R12B, C22orf31, AFAP1, FADD, FOXF2, CDC27, EBF3, APP, TGFB3, LRIG1, SEMA3C, BHLHE41, PSMG1, SFTPA2, TFAP2B

Column: pnas.2609070123.sd04.xlsx-ATAC_heterozygous_tests-Unnamed_4; pnas.2609070123.sd04.xlsx-CUTTag_pooled_tests-Unnamed_2; pnas.2609070123.sd04.xlsx-CUTTag_condition_tests-Unnamed_3
Genes (13): MAT1A, ETS1, SEMA3B, RAPSN, TAL1, AFAP1, PRRC2A, PRSS23, ITGB3, HSPA12A, ANKRD55, MYBPC3, PPP1R12B

Column: pnas.2609070123.sd04.xlsx-RNA_SNP_gene_ASE-Dataset_S4_Allele-specific_chromatin_accessibility_epigenetic_marks_and_expression_for_putative_targets_of_GWAS_SNPs
Genes (38): TBPL1, FOXD2, COG4, FADD, UCK2, CDC27, PPP1R12B, ZDHHC1, GNAI2, PPM1A, TNPO1, NPAS2, ETS2, FAM91A1, KBTBD4, AFAP1, AREL1, FZD4, TGFB3, SEMA3C, NR1H3, FOXF2, CES2, MAP3K1, LRIG1, PSMG1, ANTXR1, MUTYH, ME3, FAM111A, BAG6, EED, ATP6V1G2, COL4A1, OVCA2, STIL, BHLHE41, ZNF384

Column: pnas.2609070123.sd04.xlsx-RNA_SNP_gene_ASE-Unnamed_2
Genes (35): ANTXR1, IL34, AKR1A1, PTCD2, SEMA3B, KBTBD8, LPXN, COL4A1, ELMO3, ITGB3, LRIG1, AFAP1, SLC2A12, FBXO32, GNB3, SIX6, SEMA3C, ANKRD55, PRSS23, PRRC2A, SEPTIN7, NPEPPS, SMG6, EXOC2, TMEM135, ITPR2, NPAS2, RAPSN, TAL1, TMCO1, LTO1, TTLL5, HGF, ERG, PPP1R12B
